Source: Rummagene, which extracts columns of genes from supplementary tables. Genes are given as human symbols even where the study used another organism, and not in the table's order.

Genes (8): TUBGCP6, TUBGCP5, NME7, MZT2B, MZT1, TPX2, MZT2A, LGALS3BP
Column: ebc-62-ebc20180028.nxml--Category
Caption: Many species possess three additional GCP proteins, GCP4, 5 and 6 (**Table 1**)  Orthologues of proteins involved in microtubule nucleation in selected speciesγ-TuSCGCP2GCP3γ-TuRC GCPsGCP5GCP6γ-TuRC otherMOZART1MOZART2AMOZART2BNME7LGALS3BPCM1-domain γ-TuRC tetheringγ-TuRC- independent microtubule nucleatorsTPX2

Paper: PMC6281477
